Paper: PMC2812474
Source: Rummagene, which extracts columns of genes from supplementary tables. Genes are given as human symbols even where the study used another organism, and not in the table's order.

Column: 1471-2164-10-638.nxml--Gene_Symbol
Caption: calmodulin 3(CALM3), HSPA1A, FOS, CX594334 and CALM1 were concordant with the microarray data (Table **6**)  Real time qRT-PCR results for genes used to validate microarray dataHSPA1APFKFB3FOSATF4BHLHE40CALM3CRTC2Calm1PKM2
Genes (34): ACTR10, ANXA7, C12orf57, CBX3, CFH, CHAMP1, COPB2, CWF19L2, CYCS, FBXW5, GALM, GLB1, GNL3, HBS1L, KLHL2, LRRC8D, ME1, MIEN1, MIPEP, MMUT, MRPL39, NDN, NDUFA12, NEDD1, PCOLCE2, QKI, ROBO1, RPL22, RTN4, SIAH2, TRAM1, TXNDC17, UXS1, VPS33A

Column: 1471-2164-10-638.nxml--Gene_symbol
Genes (8): ATF4, BHLHE40, CALM3, CRTC2, FOS, HSPA1A, PFKFB3, PKM

Column: 1471-2164-10-638-S5.XLS-Sheet1-Genes
Caption: to the manufacturer's instructions (Invitrogen Ltd, Paisley, UK). The converted cDNA was diluted to 2.**5**  Additional file 5Equine oligonucleotide primers used for real time qRT-PCR  Click here for file
Genes (13): ATF4, BHLHE40, CALM3, CRTC2, DACT3, FOS, GAPDH, HPRT1, HSPA1A, NSUN6, PFKFB3, PIGO, PKM
